Paper: PMC5399304
Gene lists read by software from the paper's tables and supplementary files (Rummagene). Names were converted to human gene symbols, whatever the organism studied; row order is not kept.

Column: ncomms14920-s2.xlsx-Sheet1-Unnamed_1
Caption: Supplementary Data 1Kinase list of Ibrutinib Sensitive and Resistant from ABPP experiment*
Genes (121): ABL2, AKT1, AKT2, ANKK1, ATM, ATR, AURKA, BRAF, BTK, CDC42BPA, CDK1, CDK10, CDK13, CDK14, CDK17, CDK18, CDK19, CDK2, CDK4, CDK5, CDK6, CDK7, CDK9, CDKL5, CHEK1, CHEK2, CHUK, CSK, EPHA3, EPHB2, ERN1, FER, FES, FRK, FYN, GRK5, GRK6, GSK3A, GSK3B, HCK, IKBKB, IKBKE, ILK, INSRR, IRAK3, IRAK4, ITGAM, JAK1, JAK3, LATS1, LCK, LRRK1, LYN, MAP3K20, MARK2, MARK3, MAST2, MAST3, MASTL, MELK, MINK1, MKNK2, MLKL, MTOR, NEK1, NEK2, NEK3, NEK4, NEK5, NEK7, NEK8, NEK9, NUAK2, OBSCN, OXSR1, PAK2, PAN3, PASK, PDPK1, PHKG2, PKN1, PKN2, PKN3, PLK1, PRKDC, PRKX, RIPK2, RIPK3, ROCK1, ROCK2, SGK3, SLC12A7, SLK, SMG1, SRC, SRPK1, SRPK2, STK10, STK11, STK16, STK24, STK25, STK26, STK3, STK33, STK38, STK4, TAOK1, TAOK2, TAOK3, TBK1, TLK1, TLK2, TNK2, TP53RK, ULK3, VRK1, WEE1, WNK1, WNK4, ZAP70
